Paper: PMC12396377 (part 4 of 4)
Source: Rummagene, which extracts columns of genes from supplementary tables. Genes are given as human symbols even where the study used another organism, and not in the table's order.

Column: jcb_202307079_tables1.xlsx-Fig_1C_i_iv_v_left-y-z_only_overlap
Genes (44): AFDN AKAP13 ATP7A BTBD8 CD101 CDC42BPA COL12A1 CYP39A1 DNAH11 DOCK5 DPY19L3 DST DYNC1H1 EHD1 ESPNL FBN1 FLNB FZD2 HECTD4 HSD17B13 ITPR2 LPP LRP1 MACF1 MIA2 MKI67 NF1 PCNX1 PIEZO2 RIPOR3 RNF213 SCN3A SPTAN1 SPTBN1 SV2A SVEP1 SYNM TAS2R20 TENM3 TIGD3 UTRN VIP YPEL1 ZBTB20

Column: jcb_202307079_tables1.xlsx-Fig_1C_i_iv_v_right-x_7_KO_con_VS_WT_con_UP
Genes (958): AARS1 ABCC2 ABCG2 ABHD14B ABR ACADS ACADSB ACD ACOT11 ACSF2 ACSL5 ACTL8 ADA ADAMTS1 ADAMTS4 ADAMTS5 ADARB1 ADGRA2 ADGRE1 ADGRG1 ADGRL1 ADIRF ADORA1 AFG1L AGO3 AGPAT3 AGPAT5 AGR2 AIF1L AIG1 AKT1 ALDH16A1 ALDH1L2 ALDH3B1 ALDOA ALDOC ALG1 AMDHD2 AMHR2 ANK2 ANKRD13B ANKRD27 ANKS3 ANTKMT ANXA9 AP1G1 AP1S3 AP4B1 APOD APOL1 APP ARFGEF3 ARFRP1 ARHGAP17 ARHGAP18 ARHGAP21 ARHGAP4 ARL3 ARL6IP1 ARMC9 ARPC1B ARRB2 ASF1B ASIC1 ASL ASPHD1 ASS1 ATF4 ATP5PO ATP6V0D1 ATXN1L ATXN2L AVPR2 AXIN1 B3GNT3 B9D1 BARX1 BCAR1 BCKDK BCL7C BFAR BID BIRC7 BLVRB BOLA2 BOLA2B BPHL BRCC3 BRD7 BRWD1 BTBD2 BTBD9 BTG3 BTN3A2 BTN3A3 C11orf42 C12orf57 C17orf58 C1QTNF6 C1QTNF8 C1RL C21orf58 C21orf91 C2CD2 C5AR1 CA7 CA9 CACNA1D CACNB3 CAMK2D CAMKK1 CAPN15 CARD10 CAT CATSPER1 CATSPERE CBR3 CBS CCDC88B CCNA1 CCNF CCNJL CCNP CCP110 CCT8 CD33 CD68 CDCP2 CDH10 CDH24 CDH26 CDK10 CDK18 CDK5RAP3 CDNF CDR2 CDYL2 CELSR2 CEMP1 CENPT CEP170 CEP192 CEP20 CERS1 CES2 CFAP119 CFAP20 CFAP298 CFAP410 CFAP61 CFAP69 CFDP1 CHAF1B CHD9 CHLSN CHMP1A CHRND CHST4 CHTF18 CIAO2B CIAO3 CIAPIN1 CLCN7 CLDN7 CLEC16A CLMB CLN3 CLNS1A CMTM4 CNOT1 CNPY4 COG4 COG7 COG8 COL6A1 COMT COQ7 COQ8A COQ9 CORO1A CORO2A CORO7 COTL1 COXFA4L2 CPNE2 CPPED1 CPZ CRAMP1 CREB3L4 CRLF1 CSDC2 CSF1R CSPP1 CSTB CTF1 CTNNB1 CTRL CXCL16 CYB5D1 CYBA CZIB DCAKD DCPH1 DCTN5 DCTPP1 DDIT4 DDO DDX19A DDX19B DDX21 DEXI DFFA DHODH DHRS1 DHRS11 DHRS4L2 DHTKD1 DHX38 DIP2A DIPK1B DMAC1 DNAAF3 DNAAF9 DNAJA2 DNAJA3 DNMT3B DOCK6 DOK4 DONSON DOP1B DPH5 DRC4 DUS2 DYNC1LI2 DYNC2H1 DYNC2LI1 E2F4 E4F1 EARS2 EBF1 ECM2 EDC4 EDIL3 EEA1 EEF1AKMT3 EEF2K EEF2KMT EFHD2 EGR1 EHBP1L1 EIF3C EIF3CL ELF3 ELOB ELOVL6 ELP2 EMC8 EMG1 EMP2 ENDOD1 ENKD1 ENO3 ENOPH1 ENPEP ENTPD2 EPHA3 ESPN ESRP2 ETFB ETS1 ETS2 EVA1B EXOSC6 EXOSC7 FA2H FADS1 FADS2 FAM111A FAM131C FAM13A FAM178B FAM216A FAM234A FAM25A FAM25G FBLN2 FBXL16 FBXL19 FBXL6 FBXO16 FBXO31 FCHO1 FDXR FGD1 FGF7 FGFR2 FGFRL1 FGGY FHOD1 FIBCD1 FKBP14 FKBP5 FLYWCH1 FLYWCH2 FOXC2 FOXRED1 GAA GAB1 GABPA GAGE12J GAGE2A GART GATD3 GCNT2 GCSH GDE1 GDPD3 GEMIN5 GET1 GFER GFM1 GGA2 GINS2 GINS3 GJC2 GJD3 GK GLB1L2 GLG1 GLYR1 GNG13 GNPDA1 GNPTG GOLGA4 GOT2 GPC5 GPR146 GPT2 GRIP2 GSE1 GSPT1 GSTZ1 GTF2H2C GTF2H3 GTF3C1 GTPBP4 GXYLT1 H2AC4 HAGHL HCFC1R1 HDAC5 HDHD5 HEMK2 HERPUD1 HES7 HEY1 HFE HIRIP3 HK1 HKDC1 HLA-E HLCS HMGB2 HMGN1 HMOX2 HNRNPF HOXC4 HPD HPDL HSBP1 HSD17B8 HSDL1 HSP90AA1 HSPA12B HSPA13 HSPA1A HSPA1B HSPA8 HSPG2 ICE1 ICOSLG IDH2 IDH3B IFFO2 IFNAR1 IFNAR2 IFNGR2 IFT140 IFT38 IGSF8 IGSF9B IL10RB IL27RA IL33R IMP4 INO80E INSIG1 INTS11 IRX3 IRX5 IST1 ITFG1 ITGA3 ITGA7 ITPRIPL2 ITSN1 JAKMIP3 JMJD1C JRK KARS1 KAT8 KATNB1 KATNIP KAZALD1 KBTBD6 KCNN4 KCTD12 KCTD5 KDELR3 KIF13A KIF20B KIF22 KLHDC4 KLHL36 KMT2C KNOP1 KRCC1 KREMEN2 L3MBTL3 LAMA1 LAMA3 LAMB2 LFNG LHFPL6 LIAS LIN28B LITAF LLGL1 LOC102723996 LOC102724023 LOC102724159 LOC102724428 LOC102724560 LOC102724594 LOC728743 LONP2 LRG1 LRP3 LSS LTBP1 LTN1 LUC7L LUM LXN MAGEA11 MAGEA9 MAGEB2 MAGI3 MANF MAP3K6 MAPK12 MAPK3 MAZ MBOAT1 MBTPS1 MCM3AP MCRIP2 MCTP1 MDFI MDN1 MECOM MED12 MEGF6 METRN METTL1 METTL26 METTL8 METTL9 MFSD1 MID2 MILR1 MIS18A MLKL MLLT6 MLST8 MMRN2 MOB4 MOCOS MORC3 MPG MPP1 MPP4 MPZL2 MR1 MRC2 MRM1 MRPL28 MRPL39 MRPS34 MRPS6 MRTFB MSH2 MSLN MSRB1 MST1R MT1X MT2A MTHFD2 MTSS2 MUC12 MUC16 MUC5AC MUC5B MVD MXRA8 MYC MYH16 MYH8 MYL9 MYLK3 MYO18A MYO5C MYOM3 MYPN NAA60 NAE1 NAGPA NAPRT NDE1 NDRG3 NDUFB10 NDUFV3 NEK6 NEO1 NETO2 NFATC2 NFATC2IP NFATC3 NFATC4 NHERF1 NHERF2 NICN1 NIP7 NIPAL3 NKX2-8 NLE1 NLRC5 NLRP1 NME3 NME4 NMRAL1 NOB1 NOL3 NOLC1 NOMO1 NOMO2 NOMO3 NOP58 NOTCH1 NOXO1 NPIPB11 NPIPB3 NPIPB4 NPIPB5 NPM3 NPRL3 NPTX1 NPTXR NPY4R NRIP1 NSMCE1 NSMF NTHL1 NUBP1 NUBP2 NUDT21 NUP93 NUPR1 NUTF2 NUTM2D OAF OBSCN OBSL1 OGFOD1 OLFML2A OOEP OPTC OR51B5 ORAI3 ORC6 OSBPL5 OSBPL7 PAGR1 PALB2 PAQR4 PAQR8 PARN PARP10 PATZ1 PAXBP1 PCDH10 PCDH17 PCK2 PCNT PDE4A PDE4B PDK3 PDPR PDXDC1 PDXK PEG10 PERM1 PEX11A PEX3 PFKL PGAP6 PHAF1 PHC2 PHF3 PHKB PHKG2 PHLPP2 PIEZO1 PIGP PIGQ PIK3CD PIK3R3 PIP5K1B PKD1 PKNOX1 PLA2G15 PLCB3 PLCXD1 PLEKHF1 PLEKHG5 PLIN4 PLK1 PLPP5 PLPP6 PLXNA3 PMM2 PNP POLR2C POLR2J3 POLR3E POLR3K POU5F1 POU5F1B PPFIBP2 PPIF PPM1F PPP1R11 PPP1R12A PPP1R2B PRDM15 PRKAR1B PRKX PRMT1 PRMT2 PRMT3 PROCR PRR13 PRSS21 PRXL2A PSAT1 PSKH1 PSMB10 PSMD7 PSME3IP1 PSMG1 PSPH PTGS1 PTPRQ PTPRR PTPRU PTTG1IP PWP2 PYCR1 PYCR3 QPCTL QPRT RAB11FIP3 RAB11FIP4 RAB3IL1 RAB40C RABEP2 RABL2A RABL2B RAC2 RANBP10 RASA4 RASL10B RBBP6 RBL2 RBM45 RCAN1 RCC1 RCL1 RCN3 RCOR2 REPS2 RFWD3 RHBDF2 RHBDL2 RHOT2 RHOU RHOV RIMS1 RIMS4 RIN1 RIPOR1 RNF150 RNF166 RNF182 RNF40 RNPS1 ROGDI RP2 RPGRIP1L RPL13 RPL22L1 RPL3 RPS15A RPS2 RPUSD1 RPUSD4 RRN3 RRP1 RRP1B RRP9 RSKR RSL1D1 RSPRY1 RTL8B RUNX3 RUSF1 S100A4 S100A5 S1PR5 SAP30 SAPCD2 SCAF4 SCG2 SCRN1 SDC3 SDF2L1 SDSL SEMA4C SEPHS2 SETD1A SETD4 SETD6 SETMAR SF3B3 SFN SGF29 SH2B1 SH2D5 SH3BGRL SH3BP5 SHCBP1 SHMT2 SIDT2 SIK1 SIRAL2 SLC19A1 SLC25A1 SLC29A1 SLC2A1 SLC37A1 SLC37A4 SLC38A5 SLC38A7 SLC39A6 SLC47A1 SLC4A8 SLC5A3 SLC66A3 SLC7A8 SLX1B SLX9 SMAGP SMCO4 SMG1 SMIM11 SMN1 SMPDL3B SNAPC5 SNCG SNRNP25 SNTB2 SNX10 SNX30 SOD1 SOHLH2 SON SPAG16 SPARC SPATA12 SPATA13 SPATA17 SPINK4 SPINK6 SPNS1 SPSB3 SRRM2 SRSF11 SSC5D SSTR5 ST14 ST3GAL2 ST6GALNAC4 ST7L STAT6 STEAP3 STK32C STRIP1 STUB1 STX1B STX4 STYXL1 SULT1A1 SUMO3 SYNE2 SYNJ1 SYT7 SYTL4 TAF1 TAF1C TARP TASOR2 TBC1D24 TBL3 TCEAL8 TCIRG1 TCTN1 TDP1 TELO2 TENT4B TENT5A TFAP4 THOC6 THUMPD1 TINCR TJP3 TLCD3A TMC5 TMC6 TMED4 TMEM107 TMEM141 TMEM170A TMEM186 TMEM208 TMEM231 TMEM50B TMEM63A TNFRSF12A TNNI3 TNRC6A TNS2 TRAF3IP2 TRAF7 TRAFD1 TRAP1 TRAPPC10 TRAPPC6A TRIM25 TRIM66 TRIM74 TRMT11 TRMT61A TRNP1 TRPM2 TRPM4 TSC2 TSC22D3 TSPAN9 TSR2 TSR3 TSSK6 TTC19 TTC3 TTF2 TTYH3 TUBB3 TUBGCP5 TUFM TXNDC11 TYW2 U2AF1 UAP1L1 UBALD1 UBE2G2 UBE2I UBFD1 UBN1 UNC5A UNC5B UNC93B1 UPF2 UQCC4 UQCRC2 URB1 UROD USB1 USP10 USP16 USP18 USP25 USP7 UTP14A UTP4 VAC14 VAT1L VAV3 VDR VKORC1 VPS26C VPS35 VPS4A VSIG10 WBP1 WDFY1 WDR24 WDR4 WDR55 WDR59 WDR74 WDR90 WFDC1 WNT10B WNT6 WWOX YBEY YIF1B YPEL2 ZBTB46 ZBTB7C ZC3H7A ZCCHC14 ZDHHC7 ZFP1 ZFP90 ZNF174 ZNF200 ZNF205 ZNF23 ZNF263 ZNF598 ZNF626 ZNF629 ZNF676 ZNF768 ZNF771 ZNF831 ZNF860 ZP3

Column: jcb_202307079_tables1.xlsx-Fig_1C_i_iv_v_right-y_7_KO_LLOMe_VS_WT_LLOMe_UP
Genes (1304): AARS1 ABCC2 ABCG2 ABHD14B ABR ACADS ACADVL ACD ACP4 ACSF2 ACSL5 ACTL8 ADAM9 ADAMTS2 ADAMTS4 ADAMTSL4 ADCY6 ADGRA2 ADGRD2 ADGRE1 ADGRG1 ADGRL1 ADIRF ADM2 ADORA1 ADPGK AEN AGAP3 AGAP5 AGPAT3 AGPAT5 AGR2 AHCTF1 AHI1 AIF1L AIRIM AKAP1 AKT1 ALDH1L2 ALDH3B1 ALDOA ALDOC ALG1 ALS2 AMDHD2 ANGPTL6 ANK1 ANK2 ANKRD12 ANKRD13B ANKRD18B ANKRD26 ANKRD27 ANKRD36C ANKS1B ANKS3 ANXA4 ANXA6 AP1S3 AP4S1 APLP2 APOL1 APOL2 APOL6 APP ARFGEF3 ARFRP1 ARHGAP17 ARHGAP18 ARHGAP21 ARHGAP4 ARHGEF19 ARID4B ARL6IP1 ARMC5 ARMC9 ARNT2 ARPC1B ARRB2 ARSB ASIC1 ASL ASPH ASS1 ATAD5 ATF3 ATF4 ATF5 ATP5PF ATP5PO ATP6V0C ATXN1L AXIN1 B3GNT3 B9D1 BACE2 BARX1 BAZ1A BBC3 BBS2 BBX BCAN BCAR1 BCCIP BCKDHA BCKDHB BCKDK BFAR BFSP1 BID BLVRB BOLA2 BOLA2B BPHL BPNT1 BRCA1 BRCC3 BRD7 BRWD1 BTBD2 BTBD9 BTG2 BTG3 BTN2A1 BTN3A1 BTN3A2 BTN3A3 C12orf57 C1QTNF2 C1QTNF6 C21orf58 C21orf91 C2CD2 C5AR1 C8orf33 CA9 CACNB2 CACNB3 CALML4 CALR CALY CAMK2D CAMKK1 CAPN12 CAPN15 CAPN5 CARD10 CARD6 CASP7 CASP8AP2 CATSPER1 CBR3 CBS CCAR1 CCDC142 CCDC18 CCDC40 CCDC57 CCDC59 CCDC66 CCDC78 CCDC80 CCDC88A CCDC88B CCDC93 CCL21 CCNF CCNL1 CCP110 CCT8 CD2BP2 CD37 CD68 CD83 CDC45 CDH10 CDH24 CDIPT CDK10 CDK18 CDK5RAP3 CDKN1B CDR2 CDYL2 CELSR2 CEMP1 CENPE CENPT CEP152 CEP170 CEP20 CEP290 CEP43 CEP57L1 CERCAM CES2 CES3 CFAP20 CFAP210 CFAP298 CFAP410 CFDP1 CHAF1B CHD9 CHLSN CHMP1A CHMP1B CHRND CHST4 CHTF18 CIAO2B CIAO3 CIAPIN1 CIB2 CILP2 CLCN2 CLCN6 CLCN7 CLDN18 CLDN7 CLEC16A CLIP2 CLK1 CLK2 CLMB CLN3 CLNS1A CLSTN3 CMTM4 CNOT1 CNTRL COG4 COG7 COG8 COL5A2 COL6A1 COL7A1 COMT COQ6 COQ8A COQ9 COTL1 COX19 COXFA4L2 CPA5 CPLX3 CPNE2 CPNE7 CPPED1 CPSF1 CPT1A CPZ CRABP2 CRAMP1 CRCP CREB3L4 CRELD1 CRLF1 CRYZL1 CSAD CSDC2 CSF1R CSPP1 CSTB CTF1 CTH CTNNB1 CTRL CWC22 CXCL16 CYB561 CYB5D1 CYBA DBT DCAKD DCPH1 DCTN5 DCTPP1 DDIT4 DDX19A DDX19B DDX21 DDX28 DDX5 DEXI DFFA DHFR DHODH DHRS1 DHRS11 DHTKD1 DHX35 DHX38 DIP2A DLEC1 DLX1 DMAC1 DNAAF3 DNAJA2 DNAJA3 DNAJB7 DNAL4 DNASE1 DNASE1L1 DNMT3B DNPEP DNTTIP2 DOCK1 DOCK6 DOK4 DOLPP1 DONSON DOP1B DPH5 DPP7 DRC4 DRC9 DUS2 DYNC1LI2 DYNC2H1 DYNC2LI1 E2F4 E4F1 EARS2 ECEL1 EDC4 EDIL3 EEA1 EEF1AKMT2 EEF2K EEF2KMT EFHD2 EFNA3 EHBP1L1 EIF2AK3 EIF3C EIF4A2 ELF2 ELK3 ELL3 ELOB ELOVL6 EMC8 EME2 EML2 EMP2 ENDOD1 ENO3 ENPEP ENTPD2 EPB41 EPDR1 EPHA3 EPOP ERAP1 ERG ESAM ESCO1 ESPN ESRP2 ETS1 ETS2 EVA1B EXOSC2 EXOSC7 F11R FA2H FADS1 FADS2 FADS3 FAM111A FAM131C FAM13A FAM161B FAM216A FAM227A FAM234A FAM241B FAM25G FAM76B FANCA FBLN1 FBLN2 FBXL16 FBXL22 FBXL6 FBXO16 FBXO17 FBXO27 FBXO31 FBXW8 FCHO1 FCSK FDXR FGD1 FGF7 FGFR2 FGFRL1 FGGY FHOD1 FIBCD1 FILIP1L FKBP14 FKBP5 FLYWCH1 FLYWCH2 FNBP4 FOXRED1 FSAF1 FXYD7 GAA GAB1 GABPA GADD45A GAGE12J GAGE2A GALNT6 GALT GAPDHS GART GAS2L3 GATB GATD1 GATD3 GBP3 GCC2 GCNT2 GCSH GDE1 GDPD3 GEM GEMIN5 GEMIN8 GET1 GFER GGA2 GINS2 GINS3 GINS4 GIPR GJC2 GJD3 GK GLB1L2 GLG1 GLYR1 GMPPB GNG13 GNPDA1 GNPTG GOLGA4 GOLIM4 GOT2 GPALPP1 GPC5 GPR107 GPR158 GPT2 GRHL1 GRIP2 GSDMD GSE1 GSPT1 GTPBP4 GUSB GYS2 H1-4 H2AC16 H2AC17 H2BC9 H3C7 HAGHL HAPLN3 HBEGF HCFC1R1 HDAC11 HDAC6 HDHD5 HDIP1 HEATR3 HEMK2 HERPUD1 HES2 HES7 HEXA HEY1 HFE HGS HIRA HIRIP3 HK1 HKDC1 HLA-A HLA-C HLA-DMB HLA-E HMGB2 HMGCR HMGN1 HMGN5 HMMR HMOX2 HNRNPF HORMAD1 HOXA3 HOXC4 HPD HPDL HRH1 HSBP1 HSD17B7 HSD17B8 HSDL1 HSP90AA1 HSP90B1 HSPA13 HSPA1A HSPA1B HSPA5 HSPA8 ICE1 ICOSLG IDH2 IFFO2 IFI30 IFNAR2 IFNGR2 IFT38 IGSF8 IGSF9B IL10RB IL17REL IL27RA IL33R ILF2 IMP4 INHA INO80 INPP5B INSC INSIG1 INTS11 IRX3 IRX5 IST1 ISY1 ITFG1 ITGA3 ITGB1 ITPRIP ITPRIPL2 ITSN1 IVD JMJD1C JMJD7-PLA2G4B JRK KALRN KAT8 KATNB1 KBTBD6 KCNN4 KCNV2 KCTD12 KCTD5 KCTD7 KIAA0586 KIF20B KIF22 KLHDC4 KLHL17 KLHL21 KLHL27 KLHL36 KNOP1 KRABD5 KREMEN1 KREMEN2 KTN1 KYAT1 KYAT3 L3MBTL3 LAMA1 LAMA3 LAMB2 LARP1B LARS2 LCA5L LCAT LCMT1 LCN15 LDAF1 LDB1 LDHD LDLR LENG8 LETMD1 LHFPL6 LIAS LITAF LOC102723728 LOC102723996 LOC102724023 LOC102724159 LOC102724428 LOC102724560 LOC102724594 LONP2 LONRF1 LPCAT3 LRG1 LRP1B LRP3 LRP8 LSS LTBP1 LTN1 LUC7L LUM LXN MAFF MAGEA11 MAGI3 MAGT1 MAMDC4 MAN2B1 MAN2C1 MANF MAP1LC3B MAP1LC3B2 MAP4K5 MAPK12 MAPK3 MAPK8IP1 MARVELD1 MATCAP1 MBOAT1 MBTPS1 MCCC1 MCM3AP MCRIP1 MCRIP2 MCTP1 MDK MECOM MED12 MED29 MEGF6 METRN METTL22 METTL26 METTL8 METTL9 MID2 MIER1 MIP MIS18A MIS18BP1 MISO1 MLKL MLLT10 MLLT6 MLST8 MMAB MMACHC MMP14 MMP17 MMP28 MMRN2 MNMIP1 MOCOS MOGS MOK MON1B MORC3 MPG MPP1 MPV17L MPZ MPZL2 MR1 MRC2 MRI1 MRM1 MRM3 MROH1 MRPL28 MRPL39 MRPL49 MRPS34 MRPS6 MSH2 MSLN MSRB1 MST1R MT1X MT2A MTCP1 MTHFD2 MTSS2 MUC12 MUC16 MUC5AC MUC5B MUTYH MVD MYH16 MYH8 MYLK3 MYO15A MYO18A MYO5A MYO5C MYOM3 MYPN NAA40 NAE1 NAGPA NAPRT NBEAL2 NCK2 NCOA7 NDE1 NDRG3 NDUFAB1 NDUFB10 NDUFV3 NEK6 NETO2 NFATC2 NFATC2IP NFATC3 NFKBIB NFKBID NFKBIE NHERF1 NHERF2 NIP7 NIPAL3 NIPSNAP1 NLE1 NLRC5 NLRP1 NME4 NMNAT1 NMRAL1 NOB1 NOCT NOL3 NOL8 NOLC1 NOMO1 NOMO2 NOMO3 NOP56 NOP58 NOTCH1 NPIPA1 NPIPA7 NPIPA8 NPIPB11 NPIPB3 NPIPB4 NPIPB5 NPIPB8 NPM3 NPRL3 NPTX1 NPTXR NPY4R NR1H3 NR4A2 NRBP2 NRIP1 NSMAF NSMCE1 NSMCE4A NTHL1 NUBP1 NUBP2 NUCB2 NUDT13 NUDT16L1 NUDT21 NUP210 NUP93 NUPR1 NUTF2 OAF OAZ3 OBSL1 OGFOD1 OLFML2A OMA1 OOEP OPRL1 ORC6 OSBPL5 OSBPL7 OXR1 P2RX2 P4HB P4HTM PABIR3 PAGR1 PALB2 PALLD PAQR4 PAQR6 PARN PARP10 PAXBP1 PCDH10 PCDH17 PCK2 PCNT PCOLCE PDE4A PDE4B PDGFRB PDIA4 PDIA5 PDIA6 PDK1 PDK3 PDP2 PDPK1 PDPR PDXDC1 PDXK PEA15 PEG10 PEX3 PFKL PGAP6 PGBD4 PGGHG PHAF1 PHB2 PHC1 PHC2 PHF3 PHKB PHKG2 PIEZO1 PIGP PIGQ PIGS PIK3CD PINX1 PIP5K1B PKD1 PKDCC PKMYT1 PLA2G15 PLA2G3 PLAT PLAUR PLCB3 PLCG1 PLCXD1 PLEK2 PLEKHF1 PLEKHG4 PLEKHG5 PLIN2 PLIN4 PLIN5 PLPP5 PLPP6 PLXNA3 PMM2 PMPCA PNISR PNP POF1B POFUT2 POLD3 POLR2C POLR2G POLR2J2 POLR3E POLR3K POTEF POU5F1B PPCDC PPDPFL PPFIBP2 PPIF PPM1F PPM1N PPP1R11 PPP1R12A PPP1R15A PPP1R21 PPP1R2B PPP1R3E PRDM15 PRKAR1B PRKX PRMT1 PRMT2 PRMT3 PRNP PROCR PROS1 PRR11 PRR13 PRR14 PRR29 PRSS21 PRSS53 PRSS56 PSAP PSD2 PSG7 PSMB10 PSMD7 PSMG1 PSPH PTGS1 PTPN18 PTPRR PTPRU PTTG1IP PWP1 PWP2 PXT1 PYCR1 PYCR3 PYROXD2 QPCTL QPRT QTRT1 RAB11FIP3 RAB17 RAB26 RAB3IL1 RAB40C RABEP2 RAD52 RANBP10 RASA4 RASL10B RASSF1 RBBP4 RBBP6 RBBP8 RBBP8NL RBL2 RBM43 RCAN1 RCC1 RCN3 RCOR2 RDH11 REPS2 RFT1 RFWD3 RGL3 RHBDF1 RHBDF2 RHBDL1 RHBDL2 RHOT2 RHOU RHPN1 RIMS1 RIMS4 RIN1 RIOK1 RIPOR1 RNASE4 RNF150 RNF166 RNF182 RNF207 RNF223 RNF6 RNPS1 ROGDI RPGRIP1L RPL13 RPL3 RPL36A RPL7L1 RPN2 RPS15A RPUSD1 RRN3 RRP1 RRP1B RRP7A RSAD1 RSL1D1 RSPRY1 RTL8B RUSF1 RWDD2B RXFP1 RXRB S100A1 S100A2 S100A4 S100A5 SAMD9 SAMD9L SAP30 SCAF4 SCARA5 SCG2 SCN1A SDC1 SDC3 SDF2L1 SDSL SEC14L4 SELENOM SEMA3F SEMA4C SEPHS2 SERPING1 SETD1A SETD4 SETD6 SETDB2 SETMAR SEZ6L2 SF3B3 SFN SFXN5 SGF29 SGSH SGSM2 SH2B1 SH2D5 SH3BGR SH3BGRL SH3BP5 SHCBP1 SHMT2 SIAE SIDT2 SIK1 SIRAL2 SLC19A1 SLC25A1 SLC25A20 SLC25A25 SLC25A29 SLC29A1 SLC2A1 SLC31A1 SLC35A2 SLC37A1 SLC37A4 SLC38A5 SLC38A7 SLC39A13 SLC39A6 SLC44A2 SLC47A1 SLC4A8 SLC5A3 SLC7A8 SLX9 SMAGP SMG1 SMIM11 SMPDL3B SNCG SNN SNRNP25 SNTB2 SNX10 SNX29 SOD1 SON SORD SP110 SPA17 SPACA9 SPAG16 SPATA13 SPINK4 SPINK6 SPINT2 SPNS1 SPNS2 SPSB3 SRBD1 SRSF11 SRSF7 SSC5D SSX2B ST6GALNAC4 ST7L STAP2 STARD9 STAT6 STC2 STEAP3 STK31 STRIP1 STUB1 STX1B STYXL1 SULT1A1 SUMO3 SYNGR4 SYTL4 TAF1 TAF12 TAF1C TAF4B TANGO2 TASOR2 TBC1D24 TBL3 TCEAL4 TCF25 TCIRG1 TCTN1 TEDC2 TELO2 TENT4B TEP1 TERF2IP TEX19 TFAP4 TGDS TGIF2-RAB5IF TGS1 THG1L THOC6 THUMPD1 TINCR TJP3 TLCD3A TLCD3B TM4SF1 TMED4 TMEM107 TMEM141 TMEM170A TMEM186 TMEM190 TMEM192 TMEM208 TMEM231 TMEM38B TMEM50B TMEM63A TMEM67 TMF1 TMTC4 TNFAIP2 TNFRSF10A TNFRSF10D TNFRSF12A TNFRSF6B TNK2 TNNI3 TNPO2 TNRC6A TNS2 TOB2 TONSL TOR1AIP1 TRAF7 TRAFD1 TRAP1 TRAPPC10 TRAPPC2L TRAPPC6A TRIM25 TRIM62 TRIM73 TRMT11 TRMT2A TRMT61A TRNP1 TRPM2 TRPM4 TSC2 TSPAN15 TSPAN9 TSR3 TSSK3 TTC3 TTC39B TTF2 TTYH2 TTYH3 TUBB3 TUBGCP5 TUBGCP6 TUFM TXLNG TXNDC11 TXNDC16 TXNL4B TYW2 TYW3 U2AF1 U2SURP UAP1L1 UBA7 UBALD1 UBE2G2 UBE2I UBFD1 UBN1 UBXN4 UGGT2 UIMC1 ULBP2 UNC5A UNC5B UNKL UPF3B UQCC4 UQCC6 UQCRC2 URB1 UROD USB1 USP10 USP16 USP18 USP25 USP36 USP7 UTP14A UTP4 VAC14 VAV3 VDR VKORC1 VPS26C VPS35 VPS4A VSIG10 WASHC2C WDR12 WDR24 WDR27 WDR4 WDR47 WDR55 WDR59 WDR90 WFDC1 WNT6 WRNIP1 WWOX WWP2 XIAP XRCC2 XYLB YBEY YIF1B YPEL2 ZBTB21 ZC2HC1A ZC3H18 ZC3H7A ZC3H7B ZCCHC14 ZDHHC7 ZEB1 ZFYVE27 ZHX1 ZNF121 ZNF140 ZNF200 ZNF23 ZNF263 ZNF267 ZNF276 ZNF280C ZNF333 ZNF33B ZNF346 ZNF440 ZNF480 ZNF487 ZNF512B ZNF587B ZNF589 ZNF597 ZNF598 ZNF626 ZNF629 ZNF638 ZNF646 ZNF676 ZNF692 ZNF76 ZNF768 ZNF785 ZNF831 ZP3 ZSCAN32 ZZZ3

Column: jcb_202307079_tables1.xlsx-Fig_1C_i_iv_v_right-y-z_only_overlap
Genes (59): ACP4 ADM2 AEN ATF3 BBC3 BCAN BTG2 CCL21 CCNL1 CDKN1B CEP152 CHMP1B CLK1 CPA5 DLX1 ELF2 FAM76B GADD45A GEM HBEGF HLA-DMB HMGCR HRH1 ITPRIP KALRN LDLR LENG8 MAFF MAP1LC3B MIER1 NCOA7 NFKBIE NOCT PAQR6 PGBD4 PLAUR PPP1R15A RNF223 RPL36A SLC25A25 STAP2 STC2 TM4SF1 TNFRSF10A TNFRSF10D TOB2 TSSK3 USP36 WDR47 XRCC2 ZBTB21 ZC2HC1A ZNF121 ZNF267 ZNF280C ZNF480 ZNF587B ZNF597 ZNF646

Column: jcb_202307079_tables1.xlsx-Fig_1C_right-TFEB_LLOMe_dependent; jcb_202307079_tables1.xlsx-fig_S1C-y_LLOMe
Genes (131): ABCC1 ADAMTS1 ADRB2 AFDN AGO1 AHNAK AHNAK2 AKAP13 ARHGEF37 ARHGEF40 ASH1L ATP7A BIRC6 BMP2 CCL21 CCN2 CD101 CD248 CD274 CELSR1 CELSR2 CENPQ CEP250 CPA5 CTSW CXCL2 CYSRT1 DNAH11 DNM3 DSP DST DYNC1H1 EHD1 EHF EP400 ERVW-1 FASN FAT1 FBN1 FBP2 GAGE12C GBF1 GCN1 GPCPD1 GSDMC GTF3C1 HECTD1 HECTD4 HERC1 HERC2 HSPG2 HTT HUWE1 IDI1 IGF2R IL6 ITPR2 KALRN KLF7 KLHL30 KMT2A KMT2C LIN52 LPP LRBA LRP1 MACF1 MDN1 MED12 MEF2C MKI67 MOAP1 MPDZ MSMO1 MYCBP2 MYO1G MYO9A MYOF NBPF26 NF1 NOTCH2 NR4A1 NR4A3 NUP214 OBSCN OTX1 PCGF1 PCNT PDK4 PDPR PIEZO2 PNPLA8 PRKDC PRPF8 PRRC2C PTGS2 RHOB RNF213 SCN3A SEC16A SINHCAF SMG1 SNAI2 SPTAN1 SPTBN1 SRCAP SRRM2 STAP2 SV2A SVEP1 SYNE2 TCIM TENM3 THBS1 TLN1 TRRAP TTC28 UBR4 URB1 USP24 USP9X UTRN VPS13C ZBTB20 ZC2HC1A ZNF100 ZNF106 ZNF136 ZNF154 ZNF567 ZNF845

Column: jcb_202307079_tables1.xlsx-Fig_1C_right-ATG7_LLOMe_dependent
Genes (103): ACP4 ADM2 AEN AFDN AKAP13 ATF3 ATP7A BBC3 BCAN BTBD8 BTG2 CCL21 CCNL1 CD101 CDC42BPA CDKN1B CEP152 CHMP1B CLK1 COL12A1 CPA5 CYP39A1 DLX1 DNAH11 DOCK5 DPY19L3 DST DYNC1H1 EHD1 ELF2 ESPNL FAM76B FBN1 FLNB FZD2 GADD45A GEM HBEGF HECTD4 HLA-DMB HMGCR HRH1 HSD17B13 ITPR2 ITPRIP KALRN LDLR LENG8 LPP LRP1 MACF1 MAFF MAP1LC3B MIA2 MIER1 MKI67 NCOA7 NF1 NFKBIE NOCT PAQR6 PCNX1 PGBD4 PIEZO2 PLAUR PPP1R15A RIPOR3 RNF213 RNF223 RPL36A SCN3A SLC25A25 SPTAN1 SPTBN1 STAP2 STC2 SV2A SVEP1 SYNM TAS2R20 TENM3 TIGD3 TM4SF1 TNFRSF10A TNFRSF10D TOB2 TSSK3 USP36 UTRN VIP WDR47 XRCC2 YPEL1 ZBTB20 ZBTB21 ZC2HC1A ZNF121 ZNF267 ZNF280C ZNF480 ZNF587B ZNF597 ZNF646

Column: jcb_202307079_tables1.xlsx-Fig_1C_right-Mode_l; jcb_202307079_tables2.xlsx-Mode_I_Annotation-MyList
Genes (100): ABCC1 ADAMTS1 ADRB2 AGO1 AHNAK AHNAK2 ARHGEF37 ARHGEF40 ASH1L BIRC6 BMP2 CCN2 CD248 CD274 CELSR1 CELSR2 CENPQ CEP250 CTSW CXCL2 CYSRT1 DNM3 DSP EHF EP400 ERVW-1 FASN FAT1 FBP2 GAGE12C GBF1 GCN1 GPCPD1 GSDMC GTF3C1 HECTD1 HERC1 HERC2 HSPG2 HTT HUWE1 IDI1 IGF2R IL6 KLF7 KLHL30 KMT2A KMT2C LIN52 LRBA MDN1 MED12 MEF2C MOAP1 MPDZ MSMO1 MYCBP2 MYO1G MYO9A MYOF NBPF26 NOTCH2 NR4A1 NR4A3 NUP214 OBSCN OTX1 PCGF1 PCNT PDK4 PDPR PNPLA8 PRKDC PRPF8 PRRC2C PTGS2 RHOB SEC16A SINHCAF SMG1 SNAI2 SRCAP SRRM2 SYNE2 TCIM THBS1 TLN1 TRRAP TTC28 UBR4 URB1 USP24 USP9X VPS13C ZNF100 ZNF106 ZNF136 ZNF154 ZNF567 ZNF845

Column: jcb_202307079_tables1.xlsx-Fig_1C_right-Mode_ll; jcb_202307079_tables2.xlsx-Mode_II_Annotation-MyList; jcb_202307079_tables2.xlsx-Mode_II_Annotation-Gene_Symbol
Genes (31): AFDN AKAP13 ATP7A CCL21 CD101 CPA5 DNAH11 DST DYNC1H1 EHD1 FBN1 HECTD4 ITPR2 KALRN LPP LRP1 MACF1 MKI67 NF1 PIEZO2 RNF213 SCN3A SPTAN1 SPTBN1 STAP2 SV2A SVEP1 TENM3 UTRN ZBTB20 ZC2HC1A

Column: jcb_202307079_tables1.xlsx-fig_S1C-x_Starvation
Genes (470): AATF ABCB6 ADAR AFF4 AGTRAP AHCYL2 AKR1A1 AKT1S1 ALDOA ALG1 ALKBH7 AMDHD2 ANKRD12 AP1S2 AP5Z1 APEH APEX1 ARFGAP1 ARFGEF2 ARHGAP12 ARHGDIA ARMCX3 ARMCX6 ARPC5 ARSK ASAH1 ASXL2 ATF4 ATP13A2 ATP5F1D ATP5ME ATP5MF ATP6AP1 ATP6V0A1 ATP6V0B ATP6V0C ATP6V0D1 ATP6V0D2 ATP6V0E1 ATP6V1A ATP6V1B2 ATP6V1C1 ATP6V1D ATP6V1E1 ATP6V1G1 ATP6V1H BAX BCAP31 BCR BECN1 BEX3 BHLHE40 BLOC1S1 BLOC1S3 BLVRB BPTF BRI3 BSG C12orf43 C19orf47 CACUL1 CALR CAMKK1 CC2D1B CCDC22 CCNT1 CCNYL1 CD164 CD63 CDIP1 CDK4 CDK7 CDS2 CEP162 CERS2 CFL1 CHAF1A CIPC CLCN6 CLCN7 CLN3 CLTA CLTC CNPPD1 COA7 COMMD4 COMMD8 COMMD9 COMTD1 COPS7A COQ4 CPA2 CREBRF CSF1R CSTB CTNS CTSA CTSB CTSD CTSF CUTA CYSTM1 D2HGDH DAG1 DCPH1 DCTN4 DDX39A DENND6A DEPDC1 DHDDS DHPS DHX35 DIP2B DLX2 DNAAF19 DNAJB12 DNAJC16 DNAJC8 DOLK DPP7 DRC3 DUSP1 DUSP10 DUSP3 DVL2 DYRK1B EEF1A1 EEF2 EIF3A EIF3B EIF3K EIF4E EIF4G1 EIF5A2 EMC2 ENTPD6 EPG5 ERP29 FAF1 FAHD1 FAM174C FAM50A FBXL2 FDX2 FLCN FMR1 FOXM1 FOXRED2 FUCA2 GAA GABARAP GALNS GBA1 GBE1 GEM GET3 GET4 GIGYF2 GIT2 GLA GLB1 GLMP GMNN GNA13 GNB2 GNPDA1 GNPTG GNS GOLGA4 GPNMB GPX1 GRN GSR GSTO1 GTF2A1 GTF2H1 GUF1 GUSB H2AZ1 HACL2 HDAC4 HDAC5 HEXA HEXB HIF1A HLA-B HMOX1 HNRNPA3 HNRNPD HNRNPH2 HOXB7 HOXC13 HPS1 HPS3 HPS5 HSDL1 HSPBAP1 IFI30 IGF2R INSIG1 KCNAB2 KIAA0513 KIAA0930 KLF15 KLHL12 LACTB2 LAMP1 LAMTOR1 LATS2 LCP1 LIN52 LMTK2 LNPK LONP1 LSS LTAP1 LY96 LZTS2 M6PR MAFF MAPK1 MAPK3 MAPKAPK3 MARCHF8 MAX MCM2 MCOLN1 MED28 MEGF9 MFSD1 MFSD11 MGAT4B MICU1 MIEN1 MLX MMS19 MRPL27 MRPL37 MRPS18C MRPS2 MRRF MTCH1 MTHFR MTM1 MVP MYDGF NAGK NAGLU NAGPA NAPA NARF NDRG1 NEU1 NEURL2 NIT1 NOL8 NPTN NRBF2 NSMCE2 NTHL1 NUDCD3 OGDH OGDHL ORAI1 OSBPL8 OSGIN2 PBXIP1 PDCD6IP PDGFB PDP2 PEA15 PER3 PFKFB2 PGAP6 PHF20L1 PHKG2 PI4K2A PI4KA PIAS4 PICALM PIERCE1 PIP4K2C PIP4P1 PIP5K1A PKN1 PLBD2 PLD3 PLEKHM1 PLIN2 PLOD3 PMPCA POLR3C POR PPARGC1A PPCS PPM1H PPP2R3C PPT1 PRKAG2 PRMT3 PSAP PTBP1 PTP4A3 PTPDC1 PTTG1IP RAB21 RAB3GAP2 RAB5A RAB7A RAD23A RAD9A RANGRF RBM15 RBM19 RC3H2 RCBTB1 RELB RETREG2 RFESD RHEBL1 RITA1 RNF130 RNF146 RNF185 RPN1 RPS28 RPUSD4 RRAGB RRAGC RRAGD S100A6 SAE1 SC5D SCAMP3 SCARB1 SCO2 SCPEP1 SDF4 SDHC SFXN3 SGO1 SGSH SHMT1 SIRAL1 SIRT1 SKAP2 SLC12A6 SLC20A1 SLC25A13 SLC25A26 SLC25A32 SLC25A36 SLC25A38 SLC26A11 SLC31A2 SLC33A1 SLC35A4 SLC35A5 SLC35B2 SLC36A1 SLC38A7 SLC39A1 SLC4A2 SLC60A2 SLC61A1 SMCR8 SMNDC1 SNRPC SNX16 SNX2 SNX8 SOCS5 SPART SPG21 SPNS1 SPOCD1 SPRING1 SPTBN1 SQSTM1 SRA1 SREK1 SRRD SSR1 SSR3 ST3GAL1 STK10 STK17B STK4 STX4 STX6 SUB1 SULT1C2 SUMF1 SUPT16H SUPV3L1 SUV39H1 SYNJ2 TACC2 TAF6L TAGLN2 TBK1 TCEAL1 TCEAL8 TDG TEX10 THAP8 THNSL1 TIMM13 TMC6 TMED10 TMEM70 TNFAIP3 TNPO2 TOM1 TOP3B TP53INP1 TPP1 TPRA1 TRAPPC2L TRAPPC3 TRAPPC8 TRIM25 TRIM63 TRIP6 TRPM7 TSLIG1 TSR3 TXNRD1 UBA52 UBAP2 UBAP2L UBE2B UBE2Q1 UBE4B UGDH UPP1 UQCRC2 UROD USP2 USP32 UTP18 UVRAG VAC14 VEPH1 VPS11 VPS18 VPS26A VPS26C VPS33A VPS35 VPS8 WASHC5 WBP2 WDR45 WDR6 WDR81 WWP2 YIF1B YTHDF1 ZC3H11A ZC3H18 ZCCHC8 ZDHHC3 ZFYVE26 ZNF292 ZNF507 ZNF512 ZNF706 ZNF789 ZNF84

Column: jcb_202307079_tables2.xlsx-Mode_I_Annotation-Gene_Symbol
Genes (101): ABCC1 ADAMTS1 ADRB2 AGO1 AHNAK AHNAK2 ARHGEF37 ARHGEF40 ASH1L BIRC6 BMP2 CCN2 CD248 CD274 CELSR1 CELSR2 CENPQ CEP250 CTSW CXCL2 CYSRT1 DNM3 DSP EDDM13 EHF EP400 ERVW-1 FASN FAT1 FBP2 GAGE12C GBF1 GCN1 GPCPD1 GSDMC GTF3C1 HECTD1 HERC1 HERC2 HSPG2 HTT HUWE1 IDI1 IGF2R IL6 KLF7 KLHL30 KMT2A KMT2C LIN52 LRBA MDN1 MED12 MEF2C MOAP1 MPDZ MSMO1 MYCBP2 MYO1G MYO9A MYOF NBPF26 NOTCH2 NR4A1 NR4A3 NUP214 OBSCN OTX1 PCGF1 PCNT PDK4 PDPR PNPLA8 PRKDC PRPF8 PRRC2C PTGS2 RHOB SEC16A SINHCAF SMG1 SNAI2 SRCAP SRRM2 SYNE2 TCIM THBS1 TLN1 TRRAP TTC28 UBR4 URB1 USP24 USP9X VPS13C ZNF100 ZNF106 ZNF136 ZNF154 ZNF567 ZNF845
